Source: Rummagene, which extracts columns of genes from supplementary tables. Genes are given as human symbols even where the study used another organism, and not in the table's order.

Genes (5): FOXP1 NANOG SOX2 OTX2 JUND
Column: btaf217_supplementary_data.pdf-1-TF

Genes (9): NANOG GATA6 CITED2 GDF3 BMPR1A CDH2 SNAI2 OTX2 CDK6
Column: btaf217_supplementary_data.pdf-1-Target_Gene

Paper: PMC12261397
